Paper: PMC8180541
Gene lists read by software from the paper's tables and supplementary files (Rummagene). Names were converted to human gene symbols, whatever the organism studied; row order is not kept.

Column: 10555_2021_9969_MOESM1_ESM.docx-0-Gene
Caption: a description of the publications dedicated to software development and computational advances available as **Supplemental Material**  (DOCX 33.7 kb)
Genes (6): TSSC4, TP53, ABCC8, RB1, MEN1, PLCB2
